Paper: PMC7367633
Source: Rummagene, which extracts columns of genes from supplementary tables. Genes are given as human symbols even where the study used another organism, and not in the table's order.

Column: CAM4-9-5221.nxml--Gene_name
Caption: proteins passed the cut‐off of a Bonferroni‐corrected ANOVA P‐value of less than .01 (Table S**3**)  Top 20 plasma proteins with a Bonferroni‐corrected P‐value of less than .01 when only stage III samples were comparedKRT16CFHR4CFHR1KRT9KRT10ACSL5BAZ2BKRT1FERMT3COL6A6ANKRD12CCDC88AFHAD1EFEMP1PLCH2CFDTTLL6RAD54LNLRP5
Genes (19): FHAD1, COL6A6, CFHR4, KRT16, RAD54L, TTLL6, BAZ2B, EFEMP1, CCDC88A, CFD, NLRP5, KRT9, KRT10, CFHR1, FERMT3, ACSL5, ANKRD12, PLCH2, KRT1
